Paper: PMC3820417
Source: Rummagene, which extracts columns of genes from supplementary tables. Genes are given as human symbols even where the study used another organism, and not in the table's order.

Column: v1.xml-Table_1-eECmono_versus_eECco
Genes (13): CTSV, TMEM86A, DEFB103B, ALDOC, SDF2, LRRFIP1, ATXN7L1, TMPRSS2, ANGPTL4, ANKRD37, SCNN1G, CDC20, TGFA

Column: v1.xml-Table_1-Unnamed_3
Genes (26): DRAM1, CLDN1, GRIA4, SOD2, CCL7, STMN2, CX3CL1, NFKB2, ICAM1, OLFML2B, LEF1, TNFSF18, TNFAIP3, IL7R, SERPINB2, CCL2, IL32, CXCL1, CXCL2, APOL1, PRELP, CXCL8, JAM2, TGFB2, MMP11, NFKBIA

Column: v1.xml-Table_2-Unnamed_0
Genes (17): CCL5, CX3CL1, CCL2, CSF2, IL1A, CCL4, IL4, CCL3, IL2, IL1B, IFNG, IL10, IL5, IL6, CXCL8, TNF, CCL7
